Paper: PMC10073109 (part 1 of 2)
Source: Rummagene, which extracts columns of genes from supplementary tables. Genes are given as human symbols even where the study used another organism, and not in the table's order.

Column: 41467_2023_36967_MOESM3_ESM.xlsx-Sheet1-gene
Caption: signature genes that were consistently down-regulated in shNR2F2-Iso2 compared to shSCR in 4L and **1**  Supplementary Data 1
Genes (455): CTBP2, PHC2, DIRAS1, FAM168A, NCALD, SLC8A1, EVA1A, MMP1, MRPL10, CCDC149, TBX3, TAOK3, RSPH3, SYNE1, NKIRAS2, KLHL20, TNRC6C, NPHP1, RPLP1, DNAH6, NAP1L1, HIVEP3, IFT38, ITIH6, GIMAP2, FAM13A, CSRP1, TMEM178B, OLFML2A, NKAIN4, RPL4, DOCK1, PRICKLE1, FMO4, LDB2, WDR17, ZNF610, NELL1, PAFAH1B2, GPR37, ELMO2, PELI2, SPRY4, PLXND1, AKAP6, SALL1, ZNF76, SEPTIN5, SNAI2, SNAP25, CHRNA6, CHP1, CCNY, ITPRIPL2, ST3GAL1, C4orf33, CCDC74A, PNRC1, CNKSR3, DGKI, GBP2, DTX4, RGL2, EEIG2, ARHGAP42, RFTN2, MAFB, NRIP1, PXN, GPRIN3, HMGCL, PGF, USPL1, FRMD4A, DHRS3, KIFAP3, KCNK2, FOLH1, B3GALT1, EBF3, ADGRL2, SULF1, ARK2N, TWIST1, WDR48, C1QTNF3, KCNA2, ETFRF1, CFAP263, MARCHF3, TATDN3, SLC35F1, GSN, MAPK10, NREP, MOXD1, TRNP1, TTN, MRPS18B, TRIM9, SEPTIN11, MAGEA3, TXN2, LIFR, PLAAT4, SEMA3A, C3orf52, C1orf21, FOXF2, RHOBTB1, SSPN, RPS27, PRKG1, SFXN3, ZHX3, PCOLCE2, CNTRL, EIF3L, EGR3, ETV1, IBTK, RPL22L1, VCAN, LTBP3, RNF157, BMF, FMR1, LIAS, CCDC80, PDCD4, TSEN2, SENP7, ZNF25, MTFR1L, WDR19, LMCD1, PABPC4, RAP2C, ARHGAP28, ZMAT3, ACADSB, DMAC1, TLE4, NOP53, APEX1, IQCH, BTBD3, LZTFL1, SUGCT, PPP3CA, PFKFB2, NTPCR, DDR1, DRC3, LARP4B, SFT2D3, ALDH1A1, ZNF277, CREBRF, TMEM272, ZNF518B, CRIP2, NEDD9, PPP1R12B, ATP6V1E2, CEP41, TCF4, PPM1J, ID4, TIGD7, PIBF1, PKDCC, GNAS, TTLL1, CHIC1, SECISBP2, TTC12, CBLB, PHF6, BCHE, AFAP1L2, RGL1, CDC42EP5, DLX2, ZBTB46, SMIM10L2A, PRKD1, GNG2, COPG2, MMP15, SPRY1, DECR1, GRIK3, TDRD3, SMAD9, PRICKLE2, ZNF106, TSC22D3, PDE3B, HOXD8, KDM1B, ABRAXAS1, RAPGEF4, TP53INP1, ATF7IP2, TIPARP, TIAM1, RPS3A, HIBADH, TRMT9B, ADAM12, ACP6, BTRC, RPS18, WWTR1, ZNF664, FBN2, PHLDB2, ALDH4A1, ANO4, MEF2C, CCBE1, EGLN3, BMPER, KLF7, COL15A1, DPH5, POSTN, CFI, XYLT1, CHD4, BABAM2, COL12A1, E2F5, SPEF2, MDFI, PCMTD1, TNFSF4, IL1R1, SAR1A, FBXW2, BDH2, RIN2, KLF9, RGS10, PCDH18, KCTD12, DUSP9, L3MBTL4, SNAI1, PLXNA4, RHOU, CTDSP2, EEF2, MIMS2, CCNB1IP1, NFATC2, ISM1, PAX9, FAM13C, RARB, RIPOR2, SEMA6B, PSD3, DEPTOR, P2RX6, MEGF10, HK1, MAMDC2, GRB14, MRGBP, RMND1, ZNF559, HECTD2, GNAQ, MGP, RPL26, EPHB3, ARHGEF9, COL22A1, ARRB1, TRPV4, RPL32, RGS2, MAP2, HSDL2, MAP1LC3A, ZMYM5, UNC5C, S100A1, SPRED1, RARG, NAV1, FOXO1, ITGA4, SH3PXD2A, KAZN, EIF3E, FLRT2, ZNF285, EIF4B, CADPS2, IFT81, BAALC, YPEL5, EPHB1, RPL12, GLT8D1, CTXND1, BIN3, DSTYK, CTSO, DIP2C, DENND2B, COTL1, SULF2, RGS16, BCAN, FKBP5, GPC3, GRIK2, DLX6, VIPAS39, NUDT11, RRN3, SNX1, PABPC1, SATB1, RYBP, RPL31, TUBB2B, SSBP2, ALDH9A1, HBP1, RGS5, EFR3B, PCTP, FARP1, SLC2A10, SYNPO2, ACTN2, HDAC9, ARRDC4, LAD1, BDNF, KALRN, SAMD13, DLX1, NUAK1, LMO4, MAP3K1, SERPINE2, CMTM3, EEF1A2, SESN3, ADAMTS6, PDK4, BKGD, PTPN13, ZFAND1, HOXA5, LETMD1, NCK2, EIF3H, PPP2R2B, RUNX2, ITGA9, A2M, SYF2, YPEL2, DNTTIP1, INTU, PHACTR2, SOX5, DNAI4, GMDS, C11orf96, CLMN, ALDH6A1, CFAP300, ADAMTS4, KCTD1, ART3, TBXA2R, TGFBR2, SELENON, SERPINA3, KCNMB4, ARHGAP20, RNF150, PEG10, SCUBE3, ZNF395, SPRYD4, ITGB3, PLCL1, SSH1, C5, FGGY, TSPAN11, LYPLA2, MYO3B, EXTL2, TAF7, MEIS2, MRPS27, FAM217B, HCN2, RPL28, IFI16, SPACA9, COX10, EXOC3, UGP2, ZFP36L2, S1PR2, ARMCX5, UBALD2, RPL13A, SMARCD2, SFT2D2, CCDC28A, UNC80, PPP4C, ACSBG1, TEX9, VAMP4, LPL, DYNC2LI1, BFSP1, STRA6, CDKN1C, HEY2, XPNPEP3, SEL1L3, GREB1L, UFSP2, FAM149A, NID1, INTS9, FAP, EIF2S3, ITGA1, UNC13A, PRUNE2, ITPRID2, TCTN1, SLC4A4, ERRFI1, ACP3, TRPM3, LMBR1L, CCDC141, PLSCR4, TF

Column: 41467_2023_36967_MOESM4_ESM.xlsx-VENN-RNAseq-down
Caption: Although NR**2**  Supplementary Data 2
Genes (1354): HERC3, IFIT3, PDGFD, AP3S1, BEX3, LURAP1, GAD1, SYAP1, MTMR14, RPL36, ACO2, BFSP1, ARMH4, PPIL3, SORBS1, ZNF425, PLA2R1, CNN2, HK2, C5, SHANK2, ZFAND2B, PDE1A, APEX1, ATP5PB, SNAI1, SCUBE3, DNTTIP1, METTL15, DAP3, MIA, SYP, NPHP1, FAM13A, FAM131B, CRIP2, PXDC1, MGAM, TIE1, BAALC, RNF130, RAP2C, BLTP3B, ENOX2, NKIRAS1, QRSL1, IFT52, CADM4, EIF3B, EFCAB7, TOMM22, PNRC1, PPP1CC, KLHL20, ELMO2, CETN2, TIAM1, CBY1, CIAO1, FAM117A, MSC, INTS9, SAMD5, SFMBT1, ABRAXAS1, CHRM5, THOC7, RPL13A, TGFBI, MTFR1L, KRT27, LTA4H, RPL35, DDO, CFI, CCT2, GRK5, BDH2, NDUFS2, HSD17B4, GLRX5, PRLR, ZNF329, CFAP68, TSPAN31, GART, PINX1, GGPS1, TGS1, TOX, DTD2, EDIL3, FGFR4, HDAC2, CFAP36, RPL8, GABARAPL2, PLPBP, NOTUM, PDE7B, DSTN, FAM110D, NDUFAB1, MRPS18B, VAPA, ZFPM1, LRRC34, INSR, NUDT2, SFXN3, NDUFAF4, EIF3E, ARMCX5, COA4, HTRA1, TAF12, PTRHD1, MRGBP, RTRAF, CYCS, APIP, UQCRH, CARNMT1, CASP1, MLF1, RPS29, UAP1, ZNF649, COX6B1, CDH19, PLXDC2, KALRN, KLHL12, CAPZA2, FAM110C, PXDN, PARK7, TIMM8B, SNED1, SMAP2, RPL7A, PPEF1, ALDH9A1, STXBP6, FUNDC2, CHD4, HNRNPA1, MTF1, ATP6V1D, MRPS21, TLR4, OFD1, DOP1B, PFDN4, GLO1, ENSA, SLC43A2, LYPLA2, CXorf65, ZNF664, RRN3, OTUB2, WDR83OS, RPL4, IGFBP7, ACP6, FAHD2A, PRDX6, CSGALNACT1, COX7B, POLR3G, ABCA12, CALD1, ADAMTS2, MRPL43, PHB2, ATOX1, SPRYD4, MRS2, RPL5, DECR1, RPL29, PJA1, MYO7A, MAGEA3, UBB, OST4, TAF7, RAB4A, PRKAG1, DNAAF11, TPPP, ZNG1A, MRPL24, SUPV3L1, SETD7, RPL27, FKBP1A, ZNF25, BICDL1, RASL12, RNF125, PLAGL1, SELENOP, CTSK, MMAB, TXLNG, RUVBL1, RNASEL, ETFRF1, BTF3, COX4I1, METAP1, PAFAH1B3, GATA2, TUNAR, RSL24D1, SERTAD1, COL9A2, DCPH1, QPRT, NDUFAF8, CFAP65, CCDC74B, PFKM, PLAG1, ADAMTS4, MAGI2, SPA17, CBFB, LOXL3, PAFAH2, OR51B4, ZFAND1, RABL3, ARL8B, ABITRAM, ATG5, ATP5F1B, UBL7, GABRA5, SEMA3G, CCDC74A, MED18, ZNF175, LYRM1, KCNA3, BTBD10, IDH3B, GLT8D1, GTF3C6, NETO2, BHLHE22, CAMK2A, RPE65, SNX6, CARD16, FRG1, RMND1, MRPL20, DEPTOR, RPGR, CHST1, NKIRAS2, WDR35, AHCYL2, CTSO, EIF2S3, COQ5, ZNF146, PLGRKT, TRPA1, TMA7, TCAIM, CDIPT, CLMP, GTF2A2, PTCRA, UGT2B7, PAX9, INPP1, CIAPIN1, UBE2W, RPL28, KRT23, TREM2, RPS27A, ATG101, PTPRE, CCNB1IP1, ASTN2, ZNHIT6, PDE5A, NTRK3, CDKN1C, DCAF13, SKP1, APOA2, RASSF5, JPH1, GTF3A, CYP27C1, ATPAF2, WDR45, HS3ST1, DCBLD1, VDAC2, BCAS2, BTRC, CFAP97D1, FHL1, TRIM48, PHAX, RPS6KA3, GLRA2, SRRD, SAMD13, KIF9, MTCH2, CD247, ADAMTS3, DCX, NDUFA6, ITGA9, ANKRD54, TMTC2, CCNY, SFT2D2, PRUNE2, SLC35G1, ZNF627, VIPAS39, C3orf80, ZFAND6, PLAAT4, THG1L, PSMD10, KBTBD3, THAP12, BUD31, DYRK1A, ADPRH, PIERCE1, BTK, EIF5, SNRPD3, FAM13B, PRMT3, FAP, C4orf33, PRICKLE1, YBX3, UNC80, RLF, RPL22, HSP90AB1, POSTN, COL27A1, MIPEP, ATP5PD, KDM1B, SELENOW, PRKG1, BTF3L4, HADHB, PLAAT5, FARP1, FGF13, KGD4, NELFCD, SEC23IP, CCDC33, BCL10, HMGCL, ELAC2, TBC1D12, PCMTD1, CBLB, CD1A, NRAP, DDT, TOX4, ID3, ITGA1, GIMAP8, FAM114A2, CAMK4, ARFIP1, PRELID3B, RTF2, HABP4, SH3RF1, GRAMD1C, GNAS, GLUD1, PALS1, MRPS18A, H1-3, CINP, MMP1, PSMB3, GAPDHS, IL18R1, KIRREL2, PPP2R5C, TTC8, RAP1B, BTG2, DLX3, CCNG1, GLTP, PIGA, RPP25L, NCALD, RHOA, ONECUT2, DENR, NMNAT1, KCTD5, RGS5, TMX4, ZNF846, CAMK2D, CRISPLD2, PLA1A, RPL11, BCL2A1, PCDH18, CIAO2A, CFAP57, MOSPD1, FAM184B, EMD, ARK2N, IFT38, USP2, MLIP, GNG5, PPA1, IFT22, ASB11, RGR, RPL30, EBF3, TINF2, COA3, SERPINB1, COX7C, RRAGD, HOXA11, AR, DNAJC30, CYP19A1, DMRT2, PDE1C, PDHB, ATF7IP2, NIFK, ELOB, HIBCH, RPSA, FAM217B, CCT8, ADORA2B, MT2A, GFPT2, FAM149A, RPS6, HMOX1, CISD1, RPF2, PXK, SUMO2, MRPL44, NXT1, HAUS4, GIPC3, MRPS12, DNAJB9, HIGD2A, ARHGEF9, NTRK1, RPL26, OAZ1, MAD2L2, NSA2, NBR1, PAFAH1B2, LRRFIP2, SLC25A20, RARG, DCAF10, ERI3, PAK1IP1, IQCE, RETREG3, SYF2, LCA5L, MRPL15, MECR, AKR7A2, PPP4C, HIPK3, MYPN, TRPV4, RPL3, RGL2, ARHGAP25, ERCC1, CACNA1H, DUSP14, NCOA4, MMS19, POLR1D, EIF3D, SETMAR, STX12, RIN2, FCER1G, LRTOMT, CDH7, EFHC1, KRCC1, PLAAT3, CST1, BPNT1, B3GAT1, NCBP2, ZMYND15, PIBF1, AKR1A1, PTP4A3, TSPAN15, RPS21, NUDT21, RPL9, CASP4, RPS2, RPS13, UNC5B, RPL36A, ENTHD1, NELL1, ZCCHC10, MOK, TF, MICU2, H2BC14, YBEY, FAT1, CAMK2N1, SUB1, DNAJC11, YPEL5, SLC25A12, COX10, USP16, RABGGTB, ELOVL4, PMP2, CFAP73, KRT15, UTP23, NAV3, TTPAL, AP2M1, MAGEA6, KLHDC8A, LETMD1, OSBP2, LYZ, C18orf21, BTBD7, NHP2, VAMP4, KBTBD4, MAP1A, PLPP4, FBN2, LIAT1, COX7A2L, DNAJC7, TMEM132B, SLC2A10, SERF2, FOLH1, CHP1, UFC1, SLC4A4, C19orf53, IFT43, INTS13, CTNNA2, ABHD10, BAIAP2L2, POMP, CREBRF, APRT, RAB11A, ARAP3, OLFML3, HPCAL4, SLC25A11, NUDT11, MAP1LC3A, SLC16A9, DCAF4, RPS18, MRPS27, SF3A3, COX6C, PCGF1, BZW1, EIF2D, RPL18A, LRP2, FXYD6, SLC25A39, AMER1, FAABTP, ACTN2, SNRPB2, DOK1, CCDC28A, PRDX5, TEX9, WDR93, RPS7, SSTR2, IFT20, ADGRB1, EXTL2, ZMYM5, MFAP3, CCDC39, PGF, ALKBH5, PDHA1, ATP5MJ, ATP7B, NRTN, APEX2, BRK1, GEMIN6, TPD52L2, KLF15, TPT1, NDUFA8, TSHZ2, TMEM151B, GZF1, POU4F3, GPRIN3, CCT4, RNF14, RHOBTB1, MED11, RNF185, HR, TTC1, RPS15A, HOXA10, NDUFS3, ETF1, GIMAP2, ZBTB1, PSMB4, CRKL, SLC25A15, NDUFA11, CD276, RPLP2, ZNF615, SMIM26, TMEM9B, UGP2, SRF, RPS27, IGBP1, NEK5, OSER1, TCEAL8, LRRC46, DNAJC16, CIBAR1, LARP4B, BEX2, MAPK8IP1, CHURC1, TSC22D3, SCIN, TTC39C, DPCD, FRG2, S100PBP, KIAA1755, NKX2-5, NARF, SLC43A1, INTU, ATP5F1C, ISLR2, CEP57, INIP, DOCK8, KIFAP3, ZDHHC4, NAA20, NDUFA2, ENOX1, C11orf96, C8orf58, TMEM272, CDH2, ARHGAP19, CFAP300, VPS25, PUS3, SWSAP1, PAIP2, CPSF3, SNAP23, NCAM2, MLX, CASK, PLA2G7, RAP1A, RPL21, SYNE1, SETD3, KRT17, PECR, DUSP9, TTN, CELF5, MMP8, CD82, DPH5, CTBS, BMX, YES1, REG3G, PFKFB2, RPL41, SELENON, MRPL33, ALCAM, TOMM70, SLC25A3, STX18, CDC123, AHCY, SH3BGRL3, FAHD1, EIF3I, CCT3, RPS23, RNF20, RBM18, SFRP4, LMBR1L, PPP1R14C, COL5A3, STX5, ZBTB25, TERF2IP, RPS25, SNRPN, ZC3H15, NDUFA12, MRPS10, DCAF11, ZNF28, ECSIT, SLC18B1, SULF1, STARD8, RPL13, GOT1, EIF3K, UBL5, MIER3, LACTB2, ARF5, GRIA4, COX5B, TRIM38, KCNH8, MAFF, FLVCR2, PLPP3, IFT122, DYNC2LI1, ZNF148, TNC, PELI1, FKBP5, DMD, CLTA, SENP7, ECH1, IQCH, OSGIN2, ANKRD35, SAMM50, ZYX, SSX1, FUOM, CYB5D2, CD5L, RPL19, LIPE, ZMAT5, RPS26, LYRM7, UBALD2, SETD9, ISCU, EEF1A1, ATP5F1A, H2AC14, RPL12, NKD1, RPL35A, TAMALIN, RPL10, SNCB, FERRY3, RPS3A, TRNP1, SLC40A1, TIGAR, ZNF610, PRMT5, FAM167A, TOMM40L, ALDH4A1, TCN1, FMO4, KLHL18, SNX3, PABPC4, UBE2N, SOS2, GLUD2, GNG2, GLIPR1, STK11IP, RPS17, UQCR10, EEF1A2, HS3ST5, PNPLA4, RPS20, LCP1, TRMT10C, BORCS5, OAF, TDRD9, TIMP1, RCN1, KCTD1, MINAR1, DSTYK, MORN2, CD1D, DCAF6, RACK1, SAMD1, VMA22, CD52, PRADC1, COX5A, HTR1F, GABPA, SPART, TIMM50, KLK6, TDRD3, RPS11, XPNPEP3, TPP2, DHX32, TRUB2, DUSP15, NDUFA3, UBA52, MRPL21, TMEM132A, PPP1CA, CRBN, ACADSB, KCTD12, DRC3, TCP1, APBA1, MMP15, MRPS35, DPYD, CCDC141, RBM23, STRA6, TNFAIP3, MMRN2, INPP5K, INTS10, ATP2B2, APOO, SSU72, TATDN3, RBMX2, COX8A, TOGARAM1, FGF7, PPP2R3C, SDC4, ARLN, PCTP, KIAA1217, EHD1, TMEM59, RPS16, CFAP263, RGS10, NFKBIE, GPR37, TARS3, SLAIN2, CAP1, TPRG1L, PCDH7, CTSG, SPEF2, DNAH7, SNU13, UQCRB, APOBEC3G, AGGF1, WDR77, HTRA2, SMIM30, ATP5PF, MAOA, CNBP, TMEM273, ZNF766, RPL32, P3H2, FAM89B, PLS3, EPHA3, LFNG, TOR1A, RPL18, GTF2E2, C3orf52, MRM3, MED7, XRCC6, UMAD1, EAPP, CSKMT, RPGRIP1L, TIGD7, DNAH10, MRPL48, SPON2, HPGD, CCNC, NALF2, ANAPC11, LIAS, ACOT11, DRC4, TPMT, ZNF700, HCN1, ZNF593, TNFRSF21, SDHD, FLRT2, EIF3H, NPAS1, NBN, NR1H2, NPPC, COPG2, TUSC2, DIRAS1, MED19, NDUFB3, RPL10A, FGD4, RSPH3, CCDC80, PDHX, NSF, HAVCR2, THRB, MRPL47, STRAP, NPM1, CNPY4, KARS1, NDUFB5, CARD19, DDX49, GPX1, DNAH6, IMPDH2, TCTN1, MAP7D3, GSS, FAM32A, SCRG1, GSTK1, DNAI4, ACO1, HAT1, PLA2G5, INTS6L, PTPN13, YTHDF2, SAMD15, PRRX2, CDK20, FAM13C, NT5C1A, POLR2G, CCT6A, ACTA2, ALKBH8, BDNF, GPX4, PXYLP1, PPIA, RPL7, RPS4X, RPL37, IL31RA, SP4, CPA2, TXNL4B, LIN7A, HK1, LIMCH1, METAP2, CTNNAL1, HBS1L, SAR1A, SMIM10L2A, TRIM24, HDAC3, ZNF395, DIO2, EIF2B1, ZCRB1, EIF4B, CALCR, PRSS35, ATP5F1E, CFAP418, MTHFD2, ENPP2, ADAMTS6, NANP, PUM3, CACYBP, ASCC2, OTULINL, BCHE, ZCCHC17, WDR17, IDI1, OSBPL8, NEK10, JAML, GLIPR2, STN1, BKGD, HSD17B10, SNX2, FIBP, CEMIP, GREB1L, CACNB4, PRTFDC1, SAT2, KLHDC3, VSX1, GPR19, EXOC3, EEF2, MRAP2, RGS16, PEX19, NINJ1, TPM4, E2F5, ABAT, TIPARP, RIMS2, CIMAP3, ACSS3, ING3, PTCH1, SATB1, BAK1, MCU, ITPRIPL2, COPS9, NKAIN4, ZMAT3, HBE1, TUBB, ATP5MC2, LTBP3, CRACDL, MCCC1, KCNA2, PFDN5, TXN2, RMDN2, MAN1A1, TENT5A, MDH1, MATR3, FBXO45, MRPS33, PPM1J, CORO2A, ALDH6A1, RPL24, WDR48, COMMD6, IPO7, LRRK2, M1AP, HKDC1, VPS26A, LZTFL1, SRRM3, RPS8, DYNLL1, SAGE1, TTLL1, UFSP2, SEMA7A, CRYAB, ZNF654, ALDH1L1, S100A13, ZNF559, ABCG2, STEEP1, KAT7, PDE3B, RPS5, NOP53, UQCRC2, RTN4IP1, CHRNA3, TJP2, LAP3, ABI2, RAP1GAP, ITIH5, BLCAP, SPOP, COL5A2, CCBE1, RPS3, RHOC, RPS10, SENP8, TP53RK, CSDE1, SYT12, OPRD1, RUBCNL, MRPL9, TSTD2, SIX6, BBS2, SPATC1L, SF3B6, EIF3L, ITIH6, CMTM3, USPL1, IL20RA, CLBA1, F8, CCDC149, SECISBP2, BBS12, C8orf33, ID1, ERF, ANKRD13C, WDR25, TRIM9, PAQR9, ERRFI1, PDCD2, ARHGEF6, DRAXIN, POLDIP3, PPP2R2B, MS4A7, RPL23, CHIC1, NDUFA5, FAM174B, RPS19, GUF1, RPL36AL, BCL6, MAB21L3, EIF4E3, GBP1, RWDD4, PCBP4, EEIG2, PPIE, CDC42EP5, ETFB, ADARB1, CEP41, MYOZ1, NOL10, RSL1D1, GOLGA7, ELK1, RNF152, ZNF285, GBP2, MAPK10, HSD3B2, CNTRL, RCL1, WARS1, CSNK1A1, IFT46, DUSP2, ELL2, ST13, ROM1, GABPB2, ACP3, NLE1, CDK7, SYT17, ARPC2, NRBF2, GTF2H5, UBXN2A, APCDD1, TCTA, ADD1, MAGED2, EPHB3, CADPS2, RPS15, TAC4, OSCP1, DEDD, SNX17, RNF150, ATP5MG, RPL14, MDFI, OLFM1, RP9, LRCH2, SLC22A3, DNAJA2, SPACA9, CTDSP2, KATNAL2, LDHB, ADGRL2, SHISA4, MRPL30, P2RX6, SGPL1, ACAT1, UNC13A, NR4A1, GFM2, GID8, MRPL10, NRXN2, MTERF1, FMR1, DNAI3, PPIL6, TLE4, VMAC, HSPD1, SH3BGRL, VCF2, SMAD1, FAM89A, EIF2A, XAGE1B, XRN2, ATXN7L3B, COQ9, TAF9, GNAQ, C1QBP, ACOT13, KCTD7, CHRNA6, ZNF34, ZNF32, RPL6, WNT5A, KMT5B, PLSCR4, FLT1, EIF3M, TSPAN11, EIF3F, VSIG10L, UBE2D4, DBNDD1, ZBTB2, LRRC23, RPL39, URM1, PSMC4, H1-1, ANKRD31, TNFSF4, CCR1, TXNDC9, NECAP1, MAFB, TP53INP1, PGLS, JCAD, SARDH, FCRLB, CTXND1, NAALAD2, ART3, FAM222A, ATXN10, PFN4, TEX30, INAFM2, TIMM17A

Column: 41467_2023_36967_MOESM4_ESM.xlsx-VENN-down-ChIP
Caption: Although NR**2**  Supplementary Data 2
Genes (710): MRPS9, GLI3, GABRB3, TCF4, DDI2, IER3, GMPR, SHROOM4, TENT5C, ARRDC4, COL11A2, PSMD6, NFATC2, TRIT1, MKKS, GRIK3, TGFA, PPP2CA, ATP6V1C2, FOXD2, SCN3A, RAD23B, SAMD11, ACP5, CC2D2A, SLC39A11, COBLL1, SPRY2, IBTK, FREM1, GRIK2, WWTR1, MRPS6, DNAI1, JAK3, RALB, ARSJ, PRRX1, SDHB, RXRG, KANK2, MICU1, ICOS, MPZ, CDC42EP4, NENF, PCOLCE2, TMEM14A, AGBL4, CAPN5, NTPCR, SASH1, RAB14, TASP1, RIPOR2, AFAP1, EIF4EBP1, PKP4, TATDN1, RAPGEF2, C1orf21, DPYSL2, IFI16, PTPRZ1, ECHS1, NOG, S100A1, ADAM12, RAMAC, MDH1B, BIN3, RPLP1, DLGAP1, DHRS3, NR1D2, ISM1, MAN1C1, FGF1, PCDH1, BACH1, SPRED1, PLXND1, AGMO, HDAC1, FRMD8, DENND11, SRP14, VAV3, GPC3, BMP7, ACSBG1, BMP8B, MRPL16, ST3GAL1, DNAJC1, RPL34, RPL31, TGFBR2, SORCS1, ARHGAP28, MREG, SNX1, HS1BP3, ACAA2, PPP2R5A, SCML4, LCMT1, PXN, DOCK1, MYO1F, RNF157, SOCS3, OXCT1, WSCD2, DFFA, TMEM67, NR3C1, MAP3K1, ETNK2, SGK1, ACTR3, GADL1, MYLIP, EGLN3, CEMIP2, AFF2, PJA2, TRIM67, CHST2, SLC35F1, DAPK2, RYBP, SORL1, BMPER, AP2S1, EGR3, ANO2, HPDL, CCNE1, NCKAP5, ODC1, PPP1R12B, CDH6, FBXW2, RPL22L1, RHOQ, UBE2E3, ATF3, C1QTNF3, DIP2C, B3GALT1, ITGB1, GADD45B, TSLIG2, ENC1, ID4, TMEM87B, THEM4, TNFSF15, CSRP1, NUAK1, LIMK1, CASQ2, IVNS1ABP, MLLT3, FAM168A, STYXL1, RARB, DHRS12, TMEM250, PTPRD, TSC22D1, FAF1, ARHGAP42, PELI2, FHL2, SNRNP25, SERPINA3, METTL9, MDH2, ACTL8, MAF, GFRA2, SYNE3, ACYP2, PHB1, EXTL1, PPP1R1A, GHITM, PABPC1, NAA38, UBP1, ANKS1A, CCDC167, TSPAN1, DAAM2, FGGY, MEF2A, TIMP3, PPIC, SEL1L3, CLDN11, IFT57, PDK4, KCNN4, GLDC, CDC23, YWHAQ, PDGFA, BTG1, GXYLT2, FZD1, HSDL2, ID2, RASGEF1C, EPHB1, PRCD, PDCD4, YPEL2, HDDC2, CYTL1, ITGB3, UQCRFS1, S100B, PRICKLE2, SCARB2, LPL, KCNMA1, SUCLG1, NFIL3, AKIRIN1, ACSF2, RPS6KA1, DARS1, COMMD9, NCAM1, CBLN1, CNN3, ACSL6, DCN, NID1, SOX2, FCRLA, ITGA4, GAS7, UGDH, ENAH, NINJ2, CD320, DGKI, NAV1, AUH, NAMPT, ADAM19, TSN, GMDS, MMP16, RPL15, SAYSD1, PFDN1, ANO1, TAOK3, HEY2, FIGN, TSEN2, RHOB, STK17A, PMPCB, DMAC1, DUSP22, DDR1, HDAC9, RPS28, TBC1D10A, IL16, TOMM7, SEMA3A, PTPRO, NAP1L1, COL22A1, RAVER2, OLA1, TBL1XR1, PLXNA4, VCAN, MIMS2, PSMF1, LARP7, B4GALNT3, AASDHPPT, VASP, BRAF, LRGUK, BCAR3, EPS15, OVOL2, FDFT1, SMIM20, IFT70A, PGBD5, PKHD1, COTL1, GRIK4, ARHGAP6, RGS2, ASIC2, NCEH1, UQCRC1, ASB4, HNMT, SLC38A11, COPZ1, COPRS, SPRY1, PEX2, A2M, ZHX3, DLX1, NRG3, FAM135B, STK24, ARHGAP20, GRB14, SUGCT, TRMT9B, EIF4A3, EFR3B, BCAS1, ZFP36L2, ATP5MC3, TMEM230, ALK, NRP1, ELFN1, ZNF217, RPS24, SLC7A8, CDK17, HCN2, HSPA9, AP1S2, STIM2, ZDHHC23, SH2B3, DLC1, CBLN4, FXR1, ATP2B1, PPM1D, RND3, GUCY1A1, CCDC148, BMAL1, CTBP2, ARID5B, RBM3, SFT2D3, SPTLC3, EVA1A, FOXF2, CMSS1, COXFA4, HMGA2, PTGER4, ROR1, LITAF, IFITM10, MAP3K5, NACA, HMOX2, TNFRSF1B, ITPRID2, FOXO1, TAFA3, TMEM98, NCK2, PLXNA2, TPM1, CPN1, RGS3, PRAME, LAD1, GINS3, NKX3-1, KCTD18, ETV1, RAPGEF4, DHX40, RNF135, CXXC5, TUBB2B, SHC1, SLC18A1, WARS2, CHRNA1, RFTN2, TMEM167A, LDLRAD4, KLF10, SYNPO2, SLC12A7, PTPN12, ARHGAP5, SPRY4, HBP1, NME1, RUNX2, SERPINB6, SSH1, ZNF518B, PLAC1, ALDH1A3, MTUS1, ZNF76, AGBL1, CHCHD10, FYN, DENND2B, SPOCD1, FGFR1, ADRB3, UCN2, SKIL, STARD13, AK2, CLMN, ACTBL2, BMPR1B, PHLDB2, MYO1B, CAPS, SOX5, PPM1B, BBX, MEF2C, WDR26, PGCKA1, MOXD1, PKDCC, TNRC6C, LAMA4, RPS12, PRKD1, PTN, MEGF10, KIAA1549, CRADD, SP140, MEIS1, SFMBT2, RAB34, GSDMC, RAB9B, ESD, S1PR2, DNASE2B, GALNT9, PLCXD3, ETFA, TPD52, PKIG, GEM, RAN, SEMA6B, C14orf132, BACH2, IFT81, NRIP1, PCM1, TBXA2R, ATP5PO, RPRD1B, ASH2L, CHCHD3, DLX2, SNX5, ZNF106, SSBP2, CYRIA, PRPS2, RSU1, PEG10, CNKSR3, FRMD4A, MYL12B, RHOU, BMF, TWF2, MTX2, LYRM4, FUT8, GRAMD4, CLNS1A, SMPD1, PDGFRA, CAT, TMEM100, SLC25A5, RPL23A, SALL1, L3MBTL4, CEP85L, MMADHC, GNA12, OPA1, RPL37A, MGP, SLC20A1, HLA-DMB, SULF2, ANO4, NRCAM, GOLPH3, MTIF3, SPECC1, KITLG, TSHZ3, KCNMB4, PRMT1, SERPINE2, SBDS, ADSS2, PHACTR2, RPF1, RPS14, PIK3R1, EGFLAM, PDE11A, KCNK2, RBMS3, PMEPA1, HIVEP3, DNAH14, TBX3, DUSP10, PSMB1, TAFA5, AKAP6, CYGB, ADAMTS16, LRPPRC, NTRK2, FBXO7, IL12RB2, NXPH3, RPS9, MBP, PHYHIPL, LDLRAP1, SNAI2, ARHGAP32, SH3KBP1, AFAP1L2, SOBP, MTRES1, BCAN, MICALL2, CHD1L, LCORL, HIBADH, RPLP0, TWIST1, FADD, LDB2, EEF1B2, GPD2, BABAM2, ALDH1A1, EPB41L4B, NEDD9, NXN, MAP2, BTBD3, RPP40, GSN, PPP3CA, IFT88, NME6, SMURF2, DOT1L, IMMP2L, HECTD2, COL12A1, DCP2, C1orf115, ZBTB46, KRR1, PLK2, NME7, ZNF365, LIN28B, TBC1D4, PSD3, NDUFB2, COL6A1, PREX1, DTX4, ABHD14B, SMARCD2, LINGO1, VSTM4, RAB31, TARBP1, NLRP3, METAP1D, ZNF532, COLGALT2, CAPZA1, OGDHL, UQCR11, CEP63, PPP4R2, SH3PXD2A, MEIS2, APBB1, TRPM3, THUMPD3, RBKS, TBCA, PRKCD, SSPN, NREP, SMAD6, MED8, ZNHIT1, STMP1, NR5A2, DUSP5, MAMDC2, RPL38, COL9A1, STARD4, FRMD6, SCCPDH, ZNF277, ATP6V1E2, MECOM, PCMTD2, SNTB1, NUDT4, VDAC1, SLC2A12, HOXD8, PGM2, DGUOK, DCPS, VPS26C, LMO4, KDR, FBXL13, RASA2, QKI, TBX15, SESN3, GAPDH, ARRB1, LIFR, MIMS1, HOXA5, WDR19, TAX1BP1, IL1R1, KAZN, PHF6, OMA1, RPL27A, EPC2, MYOZ2, VGLL4, DLX6, CLIC1, CASD1, ANKRD7, PHLDA3, PLCL1, COL15A1, XYLT1, MAG, KLHDC8B, DCSTAMP, ITM2B, PDYN, RCBTB2, AAGAB, SMAD9, RGL1, PCLO, LMCD1, KLF7, MAB21L1, CCT6B, CHI3L2, SYN3, TPGS2, ITPK1, ADO, HMG20A, BZW2, MYO3B, SLC8A1, ARSI, TMEM178B, PHC2, UNC5C, KLF9, TTC12, MAT2B, HS3ST2, MGME1, AKAP10
